Paper: PMC6142689
Gene lists read by software from the paper's tables and supplementary files (Rummagene). Names were converted to human gene symbols, whatever the organism studied; row order is not kept.

Column: 12864_2018_5061_MOESM2_ESM.xlsx-Target_genes-Unnamed_3
Caption: by mRNA sequencing analysis in the same breast muscle tissues of PeM and BPR [**2**]  Target mRNAs of differentially expressed and qPCR validated miRNAs in PeM and BPR comparison. (XLSX 20 kb)
Genes (145): ELOVL6, ACER2, TECPR1, SLC30A1, TMEM161B, CORO1C, TMEM184B, GTF2A1, LATS2, SLC12A2, TSLIG3B, SULF1, SNX2, IGF2BP3, PSAT1, ZBTB24, EPG5, SOWAHC, AQP9, TMTC2, AQP4, EMP1, TLE3, ADAMTS20, RNPC3, TLCD4, CCBE1, MOB4, PDS5A, CHAF1B, AFF2, KLHL13, SLC2A12, NAA50, TK2, SALL4, ROCK2, CHN2, BMP7, CNN3, ALKAL2, HTRA1, PTPN21, MGAT4A, KLF13, SNAI2, RAP1B, GLCCI1, OSBPL5, TMEM164, SLC19A2, GFOD1, CRIPT, AFF4, RNGTT, NFATC1, GATM, SLC35D1, ANXA2, SNX16, RRP1B, EIF2AK3, OGN, ISOC1, SLC7A2, TRIM23, LGALSL, CLOCK, PDP2, POC1B, NR3C2, SP4, CRKL, MYSM1, RASSF2, SLC25A22, HSPA13, PKNOX1, CLSPN, LRRC8B, USP24, BMP6, FOXP2, SLC44A5, TPM3, ZNRF3, GPR137B, ARV1, GIN1, RRBP1, KBTBD2, KLF11, FAM168B, UTRN, HYCC1, SVEP1, SYK, MSMO1, B9D1, NCOR1, FGD6, GTF3C6, MBP, LNPEP, KBTBD8, RGMB, H2AZ1, THBS1, ARAP2, EEF2K, SPRED1, ZFYVE1, RSPO3, PDXK, GSTT1, DAP, PFKFB2, LAPTM4B, ARSJ, HDAC11, MEOX2, COL9A3, ZBTB2, PLEKHM3, FAM234B, TM7SF3, MFAP3, TTPA, NNT, ZNF770, MTMR7, ATMIN, KNTC1, BTBD3, RHOBTB3, SNX4, WDR37, LIG4, MLLT10, SLC35E1, DENND1B, GOLM2, PDIA5, GDNF, NUDT6
